Paper: PMC9185889
Gene lists read by software from the paper's tables and supplementary files (Rummagene). Names were converted to human gene symbols, whatever the organism studied; row order is not kept.

Column: 12943_2022_1583_MOESM4_ESM.xlsx-Tabelle1-Unnamed_1
Caption: Additional file 4: Table S4. Gene beta scores cutoff at p0.01. CRISPR-Cas9 knockout screen- Gene beta scores cutoff at p0.01 (related to Figure 1)
Genes (108): ACAD10 ADISSP AIMP1 AKTIP ATP13A1 AURKA BACH1 BANP C19orf12 CEP85L CHMP3 CSHL1 CSK CTR9 DDB1 DDX11 DDX42 DNLZ DRAP1 ECD EIF2B5 EIF2S3 ELP4 ETV4 FDX2 FITM2 FOS FOXRED1 GBF1 GNB1L GOLGA6L2 GORASP2 GPN2 GRIA3 GRIN2A GRIN2D H2BC13 H3C13 HIRA HSPA5 IFNGR2 KIF11 KIFBP KRABD1 KRT19 KRTCAP3 LMNTD2 MACF1 MED30 MEPCE MIPEP MRPL41 MRPL50 MRPL9 MYC NDN NDUFA2 NELL1 NF1 NHLRC2 NOL7 NSFL1C NUS1 OGT OR7E24 OSMR P3H1 PDCD7 PEX13 PIAS3 PKN2 POLR1G PPA2 PPIL4 PSMD11 RACK1 RAD50 RC3H1 RPL18A RPL38 RPP21 RPS14 RPS27 RUVBL1 SLC39A3 SLCO6A1 SMARCD3 SNRPF SPATA17 STMN4 TANGO6 TBC1D28 TBCA TBL1X TEDC1 TEDC2 TEPSIN TIMM29 TMEM40 TMPRSS6 TSLIG1 TSPAN17 UBA1 USP1 VARS1 ZNF626 ZNHIT3 ZPR1
